Paper: PMC11376035
Gene lists read by software from the paper's tables and supplementary files (Rummagene). Names were converted to human gene symbols, whatever the organism studied; row order is not kept.

Column: 12885_2024_Article_12865.nxml-Table_1-Antigen
Genes (7): ERCC1, ERCC4, ERCC5, POLH, POLI, REV3L, XPA
